Gene lists read by software from the paper's tables and supplementary files (Rummagene). Names were converted to human gene symbols, whatever the organism studied; row order is not kept.

Genes (8): BRCA1, CFTR, CHEK2, FANCD2, MRE11, RAD50, TP53, XRCC3
Column: CTM2-15-e70143-s002.xlsx-Table_S2-Table_S2_Targeted_sequencing_of_HR-related_genes

Genes (7): ATRX, BRCA2, EME1, MLH1, MUS81, NF1, RAD51B
Column: CTM2-15-e70143-s002.xlsx-Table_S2-Unnamed_1

Genes (7): ATM, EME2, MSH2, MUTYH, RAD51C, STK11, WRN
Column: CTM2-15-e70143-s002.xlsx-Table_S2-Unnamed_2

Genes (7): ATR, CDH1, DMC1, ERCC2, FANCM, MSH6, RAD51D
Column: CTM2-15-e70143-s002.xlsx-Table_S2-Unnamed_3

Genes (7): BARD1, ERCC4, NBN, RAD52, SLX1A, SMARCA4, TP53BP1
Column: CTM2-15-e70143-s002.xlsx-Table_S2-Unnamed_4

Genes (7): ABRAXAS1, BLM, ERCC5, FANCE, HOXB13, PMS2, PTEN
Column: CTM2-15-e70143-s002.xlsx-Table_S2-Unnamed_5

Genes (7): BAP1, EPCAM, FANCI, PALB2, POLE, RAD51, RAD54L
Column: CTM2-15-e70143-s002.xlsx-Table_S2-Unnamed_6

Genes (6): BRIP1, FANCL, GEN1, PPP2R2A, PRSS1, RBBP8
Column: CTM2-15-e70143-s002.xlsx-Table_S2-Unnamed_7

Genes (6): CDK12, FANCA, FANCF, PMS1, SLX4, SPINK1
Column: CTM2-15-e70143-s002.xlsx-Table_S2-Unnamed_8

Genes (6): CDKN2A, CHEK1, FANCC, FANCG, RAD54B, XRCC2
Column: CTM2-15-e70143-s002.xlsx-Table_S2-Unnamed_9

Genes (42): ATM, ATR, ATRX, BAP1, BARD1, BRCA1, BRCA2, CDH1, CDK12, CDKN2A, CFTR, EME2, FANCA, FANCD2, FANCE, FANCF, FANCG, FANCI, FANCM, GEN1, HOXB13, MLH1, MSH2, MSH6, MUS81, MUTYH, NBN, NF1, PALB2, PMS1, PMS2, POLE, RAD50, RAD51D, RAD52, RAD54L, RBBP8, SLX4, SMARCA4, STK11, TP53, XRCC3
Column: CTM2-15-e70143-s002.xlsx-Table_S4-Unnamed_6

Genes (63): ATM, ATR, ATRX, BAP1, BARD1, BLM, BRCA1, BRCA2, BRIP1, CDH1, CDK12, CDKN2A, CFTR, CHEK1, CHEK2, EME1, EME2, EPCAM, ERCC2, ERCC4, FANCA, FANCC, FANCD2, FANCE, FANCF, FANCG, FANCI, FANCL, FANCM, GEN1, HOXB13, MLH1, MSH2, MSH6, MUS81, MUTYH, NBN, NF1, PALB2, PMS1, PMS2, POLE, PPP2R2A, PRSS1, PTEN, RAD50, RAD51, RAD51B, RAD51C, RAD51D, RAD52, RAD54B, RAD54L, RBBP8, SLX4, SMARCA4, SPINK1, STK11, TP53, TP53BP1, WRN, XRCC2, XRCC3
Column: CTM2-15-e70143-s002.xlsx-Table_S5-Unnamed_7

Paper: PMC11670307
